Source: Rummagene, which extracts columns of genes from supplementary tables. Genes are given as human symbols even where the study used another organism, and not in the table's order.

Genes (381): ACHE ADAM10 ADAM17 ADCYAP1 AHI1 AIFM1 AKT1 ALCAM ALK ANGPT1 APAF1 APC APOE APP AREG ARHGEF2 ARNT ARRB1 ASCL1 ATF4 ATF5 ATM ATOH8 ATR ATRX BCL2L1 BDNF BECN1 BHLHE40 BIRC5 BMI1 BMP2 BMP4 BMP6 BMP7 BMPR1A BRCA2 BTBD6 BTG2 CASP3 CASP9 CBFA2T2 CCDC88A CCND1 CCND2 CCNE2 CD8A CDC16 CDH2 CDK1 CDK2 CDK4 CDK5 CDKN1B CDON CEBPA CEBPB CHD7 CHRD CNR1 CNTF CNTN1 COL18A1 CREB1 CRYBB2 CST3 CTDSP1 CTNNA1 CTNNB1 CXCL12 CXCR4 CYP19A1 DAB1 DAGLA DAPK1 DCLK1 DCX DDIT4 DICER1 DISC1 DIXDC1 DLL1 DLX1 DLX2 DLX5 DMD DNAJB11 DNAJB6 DNM1 DTNBP1 DYNLT1 DYRK1A E2F1 E2F3 EFNA5 EFNB1 EGF EGFR EGR2 ELP3 EN1 EOMES EPHA2 EPHB1 EPHB2 EPO EPOR ERBB2 ERBB4 ESR2 EZH2 F2R FAS FBXW7 FEZF1 FGF1 FGF10 FGF2 FGF3 FGF8 FGFR1 FGFR2 FGFR3 FLNA FLT1 FMR1 FOSB FOXA1 FOXA2 FOXG1 FOXO3 FRS2 FST FZD3 GADD45B GAP43 GATA1 GATA3 GDNF GJA1 GJD2 GLI1 GMNN GNB1 GPC4 GRN GSK3B GSN GUK1 HAND2 HBEGF HDAC1 HES6 HEY1 HEY2 HEYL HGF HIP1 HOXA2 HSF1 HSPG2 HTR2B HTR7 HTT IAPP ID1 IGF1 IGF1R IGFBP2 IL6 INHBA INSR ISL1 ITGB8 JAG1 JAK1 JAK2 KAT6B KCNN3 KDR KHDRBS1 KIF3A KIFAP3 KISS1 KITLG KLF7 KLF9 LEF1 LEP LFNG LGALS1 LGALS3 LIG4 LIN28A LIN7C LMO1 LMO2 LMO4 LRP6 MAD1L1 MAGI1 MAP2 MAPK1 MAPK14 MAPK3 MAPK7 MAPK8 MAPK8IP3 MBD1 MBD4 MCL1 MECP2 MED12 MED13 MEF2A MEF2C METRN MKRN2 MMP2 MNX1 MSI1 MTOR MYCN MYOD1 MYT1L NCAM1 NELL2 NES NEUROD2 NEUROG3 NGF NGFR NKX6-1 NOS1 NOTCH1 NOTCH3 NOTCH4 NPAS3 NPAS4 NPY NR0B1 NR2C1 NR2C2 NR2E1 NR2F1 NR2F2 NR3C1 NR3C2 NR4A2 NRG1 NRP1 NTF3 NUMB OTX2 PAFAH1B1 PAK1 PAK3 PARD3 PARP1 PAX3 PAX6 PAX7 PCSK9 PDE4A PDE4D PDE5A PDGFRA PGF PITX3 PLA2G12A PLA2G6 PLAT PLD3 PLXDC2 POLB PPIA PPM1D PPT1 PREP PRNP PROC PROK2 PROX1 PRPF19 PRTG PSEN1 PTEN PTGS2 PTN PTPN1 PTPN11 PTPRS RAF1 RALGAPA1 RB1 RBL2 RBMX RBPJ RCOR1 RELN REST ROBO2 ROCK1 RORA RUNX1 RUNX3 RYBP S100B S1PR1 SALL2 SCG2 SEMA3A SEMA3E SEMA4F SEMA5A SFRP1 SHH SIM1 SIRT1 SLC2A8 SMAD3 SNAP25 SOCS2 SOCS3 SORL1 SOX10 SOX11 SOX2 SOX21 SOX3 SOX4 SOX5 SOX6 SP9 SPARC SPEN SPOCK1 SPRY1 SPRY2 SST STAT3 STMN1 SYN3 TAC1 TBX1 TCF3 TFAP2B TGFB1 TGFB2 THRA TIMP2 TLE2 TLR3 TNF TNFRSF19 TNFRSF1A TNFRSF1B TNFSF12 TP53 TP53INP2 TPCN1 UBE3A UCHL1 VEGFA VEGFC VEGFD VIM VIP VWC2 WLS WNT11 WNT2 WNT5A WNT8B XRCC2 XRCC4 YWHAE ZBTB16 ZBTB20 ZEB2 ZNF503
Column: 41598_2017_14930_MOESM4_ESM.xlsx-Neurogenesis-Name
Caption: green indicates that gene expression was decreased. All abbreviations are provided in Supplemental File **S4**  Supplemental file S4

Genes (76): ABL1 ACTR2 ADORA1 AKT1 APOE ATF2 BDNF CARD9 CASP8 CD40 CD8A CFP CH25H CXCR4 EPO FAS FOXP3 GBP4 GMFB HGF HSP90B1 HSPA1A HSPD1 ICAM1 IDH2 IFIH1 IFNB1 IGF1 IKBKE IL10RA IL15 IL21 IL6 IL6R IL7R IRAK1 IRF5 ITGB2 LGALS1 MAP3K7 MAPK1 MAVS MBL2 MYD88 NFATC2 NGF NR3C1 PDHA1 PRF1 PRKCB PTAFR PTGS2 RACK1 REL ROCK1 S100A9 SEMA6D SERPINE1 SLC15A2 SLC6A4 SOCS1 SOCS2 SYK TBK1 TGFB1 TICAM1 TLR3 TLR5 TLR7 TNF TNFRSF18 TNFRSF1A TYROBP UCN VTCN1 WNT5A
Column: 41598_2017_14930_MOESM4_ESM.xlsx-Immune_System_Activation-Name
Caption: green indicates that gene expression was decreased. All abbreviations are provided in Supplemental File **S4**  Supplemental file S4

Paper: PMC5668316
